Gene lists read by software from the paper's tables and supplementary files (Rummagene). Names were converted to human gene symbols, whatever the organism studied; row order is not kept.

Genes (30): APOL1, APOL2, APOL3, BTN3A3, CD74, CMPK2, GBP1, GBP2, GBP4, GZMA, HLA-DMB, HLA-DPA1, HLA-DRA, HLA-DRB1, HLA-E, HLA-F, IFI35, IFIT3, ISG20, OASL, PARP12, PARP14, PARP9, PSMB9, RIGI, SERPINB9, STAT1, TRIM22, TYMP, UBE2L6
Column: biomedicines-10-03092.nxml--Gene_Name
Caption: cancerous tissues for disparity, we isolated two genes as potential candidates: DDX60 and ISG15 (**Table 1**)  The different fractions between normal tissues and cancerous tissues (from the Proteogenomic Analysis of Human Colon Cancer Study [38] for the 35 potential candidates correlated with MHC-I and IFN-γ expression. The genes highlighted in yellow are the final candidatesCasesGZMAHLA-DPA1APOL1DDX60ISG15BTN3A3CMPK2HLA-DMBISG20DDX58APOL3HLA-DRAHLA-DRB1HLA-FIFI35TRIM22PARP12IFIT3OASLAPOL2CD74GBP4HLA-EGBP2GBP1SERPINB9PARP14PARP9UBE2L6PSMB9TYMPSTAT1

Paper: PMC9775109
